Paper: PMC5948671
Source: Rummagene, which extracts columns of genes from supplementary tables. Genes are given as human symbols even where the study used another organism, and not in the table's order.

Column: 13287_2018_Article_880.nxml--Gene
Caption: Flexi DNA Polymerase, Promega and with the following reagents: 5 μL GoTaq Flexi Buffer, **1**  Primers used for real-time RT-PCRCD34CD45CD90CD105NF-kBmTOROct4SOX2TNF-αIL-6COX-2IL-10TGF-ββ-actin
Genes (8): PTPRC, IL10, SOX2, PTGS2, NFKB1, IL6, THY1, CD34
